Paper: PMC7776777
Gene lists read by software from the paper's tables and supplementary files (Rummagene). Names were converted to human gene symbols, whatever the organism studied; row order is not kept.

Column: pnas.2007029117.sd01.xlsx-Table_S4-NatureServe_ROUNDED_G_RANK
Genes (9): CLEC3B GPANK1 TNR C6orf47 PRB3 CD4 SLC25A5 CASP4 BAG6
